Gene lists read by software from the paper's tables and supplementary files (Rummagene). Names were converted to human gene symbols, whatever the organism studied; row order is not kept.

Genes (10): RARRES1, MVP, KRT14, FCN1, FTL, CCN4, LCP1, PAPSS1, GAPDH, AMPD3
Column: EMIDDT-26-E18715303449684_SD1.pdf-0-Target

Paper: PMC13779318
